Paper: PMC6156158
Source: Rummagene, which extracts columns of genes from supplementary tables. Genes are given as human symbols even where the study used another organism, and not in the table's order.

Column: fimmu-09-02122.nxml--Cytokine
Caption: the CSF cytokine levels between AD, PD, ALS and controls. CSF TGF-β (Hedges g, **1**)  Summary of Comparative Outcomes for Measurements of CSF Cytokine LevelsIL-1βIL-6IL-8MCP-1TGF-βTNF-αYKL-40TGF-β1G-CSFGM-CSFIFNγIL-2IL-4IL-5IL-7IL-10IL-12p70IL-13IL-15IL-17MIP-1αMIP-1βRANTESVEGF
Genes (13): CCL2 CCL5 CHI3L1 IL10 IL13 IL15 IL17A IL2 IL4 IL5 IL6 IL7 VEGFA
